Paper: PMC11984362
Gene lists read by software from the paper's tables and supplementary files (Rummagene). Names were converted to human gene symbols, whatever the organism studied; row order is not kept.

Column: bb-2024-11256.nxml-Table_S3-Gene
Genes (12): CDC25C, EPOR, HDAC9, ID1, IRS1, LPAR1, MMP15, NRP1, PRKCD, RCAN1, SOX4, TFPI2
